Gene lists read by software from the paper's tables and supplementary files (Rummagene). Names were converted to human gene symbols, whatever the organism studied; row order is not kept.

Genes (14): ACTB, CDX2, CXCR4, GAPDH, GATA6, KLF2, KLF5, NANOG, PAX3, PAX6, SOX1, SOX17, SOX2, TBXT
Column: elife-89724-supp2.docx-0-Target_gene

Paper: PMC11556790
